Paper: PMC8154628
Source: Rummagene, which extracts columns of genes from supplementary tables. Genes are given as human symbols even where the study used another organism, and not in the table's order.

Column: nihms-1642900.nxml--Gene
Caption: mutations were significantly more frequent in PAs (19%) than GCAs (9%, p<0.05) (Figure 5, **Table 3**)  Mutation frequencies in 68 GCAs (this study) compared to UEAs, PAs and IGAs.#TP53CDKN2AKRASSTK11ERBB3GNASERBB2SMAD4PIK3CAARID1A
Genes (10): ARID1A CDKN2A ERBB2 ERBB3 GNAS KRAS PIK3CA SMAD4 STK11 TP53
